Source: Rummagene, which extracts columns of genes from supplementary tables. Genes are given as human symbols even where the study used another organism, and not in the table's order.

Genes (5): RPS18, RPS15, RPS13, RPS16, RPS17
Column: sensors-20-07161.nxml--No_1
Caption: and a tri-axial magnetometer. The sensor types and their body positions are shown in **Table 2**  The sensor types and their body positions in the daily and sports activities dataset (DSA)S19S20S21S22S23S24S25S26S27

Genes (8): RPS25, RPS21, RPS19, RPS23, RPS24, RPS27, RPS20, RPS26
Column: sensors-20-07161.nxml--No_2

Paper: PMC7765026
